Source: Rummagene, which extracts columns of genes from supplementary tables. Genes are given as human symbols even where the study used another organism, and not in the table's order.

Genes (187): ABL1, AICDA, ARHGDIB, ATG16L1, B2M, BATF3, BCAP31, BTK, C2, C6, C8B, C9, CARD9, CASP2, CASP3, CASP8, CCL11, CCL19, CCL24, CCL25, CCL8, CCR3, CCR6, CCR9, CD109, CD163, CD164, CD27, CD3E, CD5, CD53, CD80, CD81, CD82, CD86, CD8A, CD8B, CD9, CFH, CFI, CIITA, CR2, CRADD, CRLF2, CSF1, CSF2, CTSG, CX3CL1, CX3CR1, CXCL11, CXCR1, CXCR3, DEFB1, DPP4, EBI3, EOMES, FADD, FCER1A, FOXP3, GATA3, GFI1, GPR183, GZMA, HAMP, HCST, HFE, HLX, ICAM1, IFI35, IFITM1, IFNA2, IFNAR2, IFNGR1, IFNGR2, IKBKB, IKZF1, IKZF2, IKZF3, IL10RB, IL12B, IL12RB1, IL15RA, IL17F, IL18, IL18R1, IL19, IL1A, IL1R1, IL1R2, IL2, IL21, IL23A, IL23R, IL25, IL27, IL27RA, IL33, IL6, IL7, IL9, ILF3, IRF3, ITGA2B, ITGA4, IZUMO1R, KIR3DL2, KLRD1, KLRK1, LCP2, LIF, LILRA5, LILRA6, MAPDA, MAPK11, MASP1, MASP2, MBL2, MR1, MS4A1, MX1, NCAM1, NCF4, NFATC2, NFIL3, NOTCH1, NOX1, NOX3, NPC1, PAX5, PDCD1, PDCD1LG2, PDCD2, PDGFB, PDGFRB, PHLPP1, PHLPP2, PIGQ, PIGR, PLA2G2A, PLAU, POLR1G, PPARG, PPBP, PRDM1, PSMB11, PTPN6, RAE1, RAG2, RORC, RUNX3, S100A8, S100A9, SELL, SKI, SMAD5, SRC, STAT1, STAT2, STAT4, STAT5A, TAGAP, TAPBP, TBX21, TCF4, TGFB1, TGFBR1, TLR1, TLR3, TNFRSF11A, TNFRSF13C, TNFRSF17, TNFRSF1B, TNFRSF4, TNFSF11, TNFSF15, TNFSF18, TRAF1, TRAF3, TRAF5, TRAF6, TREM2, TSLP, TYK2, TYROBP, XCL1, XCR1, ZEB1
Column: 41536_2025_435_MOESM1_ESM.docx-0-Symbol

Genes (49): CASP8, CCL11, CCL2, CCL25, CCL5, CCL7, CD109, CD274, CD34, CD48, CD74, CD80, CX3CR1, CXCL1, CXCL11, DEFB1, ETS1, FAS, ICAM1, ICAM2, IFIH1, IFIT2, IFITM1, IL12A, IL13RA1, IL15RA, IL19, IL1RN, IL36R, IL6, IRAK3, LAIR1, LCK, MAPK11, NCAM1, NFKB2, NOTCH2, NT5E, PECAM1, PLAUR, PPARG, RUNX1, SOCS3, STAT6, TAP1, TFRC, TLR2, TRAF5, VCAM1
Column: 41536_2025_435_MOESM1_ESM.docx-1-Symbol

Genes (64): ABCF1, BCL6, CCL3, CCL4, CCL5, CCR9, CD14, CD163, CD44, CD53, CEBPB, CISH, CMKLR1, CTLA4, CTSC, CXCL1, CXCL13, CXCL3, ENTPD1, ETS1, FCAMR, FCGRT, HIF1A, IFNAR2, IL12RB2, IL15, IL17A, IL17RE, IL19, IL1A, IL6, IRAK1, IRF4, IRF8, JAK1, LIF, LITAF, MAP4K2, MAPKAPK2, MR1, MX1, MYD88, NFIL3, NFKB1, PDGFB, PML, PRDM1, PSMB7, PTGS2, PTPN2, RUNX1, SIGIRR, SOCS3, STAT3, TFRC, TGFB1, TGFBR1, TLR8, TNFAIP6, TNFRSF8, TNFRSF9, TNFSF15, TSLP, VCAM1
Column: 41536_2025_435_MOESM1_ESM.docx-2-Symbol

Genes (18): CD14, CD24, CDH5, CEBPB, CXCL1, IL6, IRAK3, LITAF, NFKBIZ, PHLPP2, PLAUR, POLR1G, PPARG, PTGS2, PTPN2, PTPN6, SOCS3, TNFAIP6
Column: 41536_2025_435_MOESM1_ESM.docx-3-Symbol

Genes (19): C6, C7, CCL20, CCL8, CD247, CD34, CD44, CD79B, CD80, CXCL1, CXCL11, ICOS, IL1B, IL1RN, ITGB2, LY86, PTPN6, TNFAIP6, TRAF5
Column: 41536_2025_435_MOESM1_ESM.docx-4-Symbol

Paper: PMC12578793
